Paper: PMC12496247
Gene lists read by software from the paper's tables and supplementary files (Rummagene). Names were converted to human gene symbols, whatever the organism studied; row order is not kept.

Column: BLOODA_ADV-2024-015657-mmc1.pdf-6-Gene_names
Genes (7): CAT DDIT4 GPX3 GPX4 HIF1A HPRT1 SOD1
